Paper: PMC4812204
Source: Rummagene, which extracts columns of genes from supplementary tables. Genes are given as human symbols even where the study used another organism, and not in the table's order.

Column: 1634730.f3.xlsx-late_early_1fc_0_585_symbol-Gene_Symbol
Genes (997): ABCA1, ABCB5, ABCC3, ACAN, ACKR1, ACOX2, ACOXL, ACTA2, ACTC1, ACTG2, ACTN1, ADAM19, ADAM22, ADAMTS14, ADAMTS18, ADAMTS2, ADAMTS3, ADAMTSL1, ADAMTSL3, ADAP2, ADCY1, ADGRV1, ADORA3, AEBP1, AFF3, AFM, AGR2, AGR3, AHNAK2, AHRR, AIM2, AKAP5, ALB, ALDH1A3, ALDH1L2, ALOX5, ALOX5AP, ALS2CL, ALX1, ANGPT2, ANLN, ANXA3, ANXA9, AOAH, APBB1IP, APCDD1, APOC1, APOH, AQP4, ARHGAP15, ARHGAP19, ARHGAP22, ARHGAP28, ARHGAP30, ARHGAP9, ARHGEF26, ARL4C, ARPC1B, ARRB2, ARRDC4, ARSI, ASF1B, ASPM, ASPN, ASTN1, ATAD2, ATF3, ATOH8, ATP8B3, ATP8B4, AURKB, B3GALT2, BAIAP2, BASP1, BAX, BCAT1, BCL2L15, BEST4, BHLHE41, BIRC5, BLACAT1, BLM, BLNK, BMAL2, BTNL8, BUB1, BUB1B, C11orf96, C12orf56, C19orf33, C1QA, C1QB, C1QC, C1QTNF2, C1R, C1RL, C1S, C1orf162, C1orf226, C2, C3, C3AR1, C3orf70, C3orf80, C5AR1, C6orf141, C8orf58, C9orf43, CACNA2D3, CACNB2, CADM3, CAPG, CASKIN2, CASZ1, CAV1, CAVIN3, CCBE1, CCDC148, CCDC3, CCDC80, CCL11, CCL13, CCL18, CCL19, CCL21, CCL26, CCL8, CCN6, CCNB1, CCNB2, CCR2, CCR5, CD14, CD163, CD163L1, CD180, CD1C, CD1D, CD209, CD248, CD276, CD28, CD300A, CD300C, CD300LF, CD33, CD37, CD44, CD53, CD70, CD72, CD82, CD84, CD86, CDC20, CDC42EP2, CDCA3, CDCA5, CDCA7L, CDCA8, CDCP1, CDH11, CDH3, CDH4, CDH6, CDK1, CDKN1A, CDKN2A, CDKN2B, CDKN2C, CDNF, CEACAM1, CEACAM19, CELF2, CENPF, CENPM, CENPO, CENPW, CEP55, CERCAM, CFAP221, CFAP45, CFB, CFD, CFH, CFHR2, CFHR3, CH25H, CHI3L1, CHST15, CILP, CLCN4, CLDN1, CLDN20, CLDN3, CLDN4, CLDN7, CLEC11A, CLEC4A, CLEC4E, CLEC5A, CLEC7A, CMA1, CMTM8, CMYA5, CNN1, CNTNAP1, COL11A1, COL11A2, COL12A1, COL15A1, COL16A1, COL1A1, COL1A2, COL21A1, COL22A1, COL3A1, COL5A1, COL5A2, COL5A3, COL6A1, COL6A2, COL6A3, COL8A1, COMP, CORO1A, CP, CPA3, CPA4, CPNE4, CPNE6, CPVL, CPXM2, CR1, CR2, CRABP2, CREB3L1, CRIP1, CRISPLD2, CRLF1, CSF1R, CSF2RA, CSF3R, CSPG4, CST5, CST6, CSTA, CTHRC1, CTNNBIP1, CTSC, CTSG, CTSK, CTSS, CTSV, CXCL1, CXCL12, CXCL5, CXCL6, CXCL8, CYBB, CYBRD1, CYGB, CYP1B1, CYP21A2, CYP26B1, CYRIA, CYTH4, CYTL1, DACH2, DACT1, DACT3, DCDC2, DCLK1, DCUN1D2, DDIT4L, DDN, DDR2, DEF6, DENND2A, DGKA, DGKE, DHDH, DHRS9, DIAPH3, DIO2, DIRAS2, DLG2, DLG3, DLGAP1, DLGAP2, DLGAP5, DNAH14, DNAH9, DNM1, DNMT3L, DOCK11, DOK3, DPP6, DRP2, DTL, DTX1, DYRK2, EBI3, ECT2, EFNB3, EGF, EGLN3, EGR1, EHD3, EIF4A2, ELF3, ELFN2, EMILIN2, ENAH, ENDOU, ENPP1, ENTPD1, ENTREP2, EPHA3, EPHB2, EPHX3, ERFE, ERVFRD-1, ESPL1, ETV1, ETV4, EVI2A, EXOC3L2, EXPH5, EXT1, F13A1, F2RL2, F3, FAM110B, FAM13C, FAM43A, FANCD2, FAP, FBLIM1, FBLN2, FBLN5, FBN1, FBXL16, FCER1G, FCGBP, FCGR1A, FCGR2A, FCGR2B, FCGR2C, FGF7, FHL2, FILIP1L, FJX1, FKBP10, FMN2, FMO3, FMOD, FN1, FNDC1, FOLR2, FOXD2, FOXE1, FOXM1, FPR1, FPR3, FRMD1, FRMD3, FRMD5, FST, FSTL3, FXYD5, FYB1, GABRP, GAD1, GAL3ST4, GALNT16, GALNT6, GALNT7, GAP43, GAPT, GAS2L3, GATA5, GBGT1, GCNT3, GDPD3, GEM, GGT5, GGTA1, GHR, GINS1, GINS2, GJA3, GLI1, GLI2, GLIPR1, GLIPR2, GLT8D2, GM2A, GNA15, GPR176, GPR183, GPR34, GPR39, GPR65, GPR84, GPRC5A, GPSM1, GREM1, GRIK2, GRIN2A, GRIN3A, GRIP2, GRK3, GXYLT2, GZMK, HAMP, HAPLN3, HAS2, HCST, HDC, HELLS, HEYL, HGF, HJURP, HMCN1, HMGA1, HMGA2, HOPX, HOXA11, HOXD1, HP, HPGDS, HPS5, HPSE, HRH1, HS3ST1, HS3ST2, HSPA6, HSPB6, HSPB7, HTR2B, ICOSLG, IGFBP3, IGFBP6, IGFLR1, IGSF21, IGSF3, IGSF6, IL10RA, IL16, IL17B, IL18, IL1B, IL33, IL4I1, ILDR2, INHBA, INHBE, IQGAP3, IRF8, IRS1, IRX1, ISLR, ITGA11, ITGA7, ITGAM, ITGAX, ITGB2, ITGB4, ITGB6, JAML, JHY, JPH1, KANK1, KBTBD11, KCNA5, KCND3, KCNJ6, KCNJ8, KCNMA1, KCNMB1, KCNN4, KCNS2, KCTD4, KDR, KIAA1755, KIF11, KIF18B, KIF20A, KIF2C, KIF4A, KIF5A, KIF5C, KITLG, KLF5, KLHL13, KLHL4, KLHL6, KREMEN1, KRT18, KRT19, KRT222, KRT8, KRT80, KYAT1, LAIR1, LAMA1, LAMA2, LAMA4, LAMB1, LAMC2, LAMC3, LAPTM5, LASP1NB, LAT2, LAYN, LCN2, LCP1, LDLRAD3, LEF1, LGALS3, LHFPL2, LILRA2, LILRA4, LILRB1, LILRB4, LILRB5, LIMS2, LINGO1, LIPC, LIPG, LMNB1, LMOD1, LNX2, LONRF3, LOX, LOXL2, LPAR1, LPAR4, LPAR5, LRATD1, LRP1, LRRC4C, LRRC66, LSP1, LTBP2, LTF, LUM, LXN, LY86, LY96, LYPD1, LYVE1, LYZ, MAD2L1, MAGEL2, MAGI2, MALL, MAN2B1, MAP2K6, MAP3K7CL, MAPK13, MARCHF1, MARCKS, MARVELD1, MCAM, MCTP1, MDFI, MDK, MEDAG, MEST, MET, MFAP2, MFAP4, MFGE8, MICAL1, MICAL2, MILR1, MKI67, MLLT11, MLPH, MLXIPL, MMP1, MMP11, MMP14, MMP2, MMP7, MMP9, MND1, MNS1, MOXD1, MPEG1, MRC1, MRGPRF, MRLN, MS4A2, MS4A4A, MS4A6A, MS4A7, MSC, MSR1, MTCL1, MUC3B, MXRA5, MYC, MYH11, MYL4, MYO1F, MYOZ1, NABP1, NALF1, NAV3, NCAPH, NCF2, NCF4, NCKAP1L, NDP, NEFL, NEFM, NEIL3, NEK2, NEK6, NFATC2, NIBAN1, NID2, NINJ2, NKAIN4, NKD1, NLGN4X, NLRC4, NLRP3, NME1, NME8, NMU, NNMT, NOPCHAP1, NOTCH3, NPAS2, NPAS3, NPHS1, NPM3, NPY5R, NRP2, NRXN1, NT5DC2, NTM, NUAK1, NUSAP1, NXPH2, OLAH, OLFML2B, OSCAR, OXTR, P2RY12, P2RY13, P2RY6, PABPC4L, PALS1, PANK1, PAPLN, PAQR4, PARD3B, PARD6G, PARVG, PBK, PC, PCARE, PCLAF, PCOLCE, PCOLCE2, PDE1A, PDE5A, PDGFRL, PDLIM3, PDLIM4, PDPN, PDZD2, PDZRN4, PFKP, PHF21B, PHLDA2, PHYHIP, PI3, PID1, PIK3CG, PIK3R5, PILRA, PKIB, PLA2G7, PLAU, PLAUR, PLB1, PLCE1, PLN, PLXDC1, PMAIP1, PMP22, PNPLA1, POLA2, POU5F1B, PPARGC1B, PPL, PPP1R13L, PPP1R14A, PPP1R14C, PPP1R16B, PPP1R1B, PRAG1, PRC1, PRDM5, PRKAR2B, PRKCE, PRKCQ, PRKG2, PRND, PROM1, PROZ, PRR36, PRRX1, PRSS23, PRSS35, PRSS50, PRTFDC1, PRX, PSRC1, PSTPIP1, PTAFR, PTGER1, PTGES, PTGFRN, PTGIR, PTGS2, PTN, PTPN22, PTPN7, PTPRC, PTPRE, PTTG1, PTX3, PXDN, PYCARD, PYCR1, QPCT, RAB27B, RAB32, RAB38, RAB3B, RAC2, RAD51AP1, RAD51B, RAPGEF4, RARG, RARRES1, RASD2, RASGRP4, RASSF2, RBFOX1, RBM24, RBP1, RCC1, RCN3, REG1A, REG3G, RET, RGMA, RGS1, RGS13, RGS4, RGS5, RGS7BP, RGS9, RIC3, RIN1, RIPK3, RNASE2, RNASE6, RND1, ROR1, RORC, RPP25, RPS6KA6, RUBCNL, RUNX2, RYR1, S100A14, S100A3, S100B, SACS, SAMSN1, SASH3, SCARA3, SCEL, SCG5, SCIN, SCN1B, SDK1, SDS, SEC14L2, SEL1L3, SELL, SELPLG, SEMA3B, SERPINA3, SERPIND1, SERPINF1, SERPINI2, SERTAD4, SFRP2, SFRP4, SGPP2, SH3PXD2B, SHANK3, SHCBP1, SIGLEC1, SIGLEC6, SIGLEC7, SIGLEC9, SIRPG, SKA1, SKA3, SLAMF1, SLC10A2, SLC12A8, SLC16A10, SLC16A14, SLC1A3, SLC22A3, SLC23A1, SLC23A3, SLC25A18, SLC25A33, SLC25A42, SLC25A48, SLC29A3, SLC30A8, SLC38A1, SLC43A3, SLC4A3, SLC4A7, SLC6A20, SLC6A4, SLC7A11, SLC7A2, SLCO1A2, SLCO2B1, SLITRK2, SLITRK5, SMAD6, SNX20, SOX9, SPARCL1, SPATA18, SPC24, SPC25, SPECC1, SPHK1, SPI1, SPINK13, SPMIP5, SPON1, SPTB, SRGAP2C, SRPX, ST14, ST3GAL5, ST6GAL2, STAB1, STARD8, STK17A, STMN2, STMN3, SYCE1L, SYCP2L, SYK, SYNGR1, SYT12, SYTL2, TACSTD2, TAGLN, TAL1, TAP2, TASL, TBC1D2, TCF21, TCF7L1, TDRD5, TENM2, TENM4, TESC, TF, TGFB2, TGFB3, TGFBI, THBS2, THG1L, THSD4, THSD7A, TIFA, TIPE2, TK1, TLE1, TLR1, TLR2, TLR5, TLR7, TLR8, TMCC3, TMEM100, TMEM119, TMEM150C, TMEM158, TMEM178A, TMEM178B, TMEM200C, TMEM225B, TMEM229B, TMEM255A, TMEM266, TMEM273, TMEM35A, TMEM40, TMEM54, TMEM71, TMEM97, TMPRSS4, TNC, TNFAIP6, TNFAIP8, TNFRSF11A, TNFRSF12A, TNFRSF8, TNFRSF9, TNFSF11, TNFSF13B, TNFSF8, TNFSF9, TNNC1, TNNC2, TNNI1, TNNT2, TOGARAM2, TOM1L2, TOP2A, TOP6BL, TPPP3, TPSAB1, TPSB2, TPX2, TREM1, TREM2, TRIL, TRIM16, TRIM54, TRIM59, TRNP1, TROAP, TSHB, TSHZ2, TSPEAR, TTC39A, TTC39C, TTK, TTYH2, TUBB2B, TXNRD2, TYMS, TYRO3, TYROBP, UBE2C, UBXN10, UCP2, UHRF1, ULK4, UPP1, USP46, VASN, VAV1, VCAN, VENTX, VGLL3, VIPR1, VMP1, VSIG4, VTI1A, VWF, WAS, WDFY4, WDR49, WFDC2, WIPF3, WNT2B, WNT3, WNT4, ZFHX2, ZNF556, ZNF804A, ZNRF3

Column: 1634730.f2.xlsx-late_1fc_0_585_symbol-Gene_Symbo
Genes (2322): A1CF, AASS, ABCA1, ABCA6, ABCA8, ABCA9, ABCB1, ABCB4, ABCB5, ABCC3, ABCC5, ABHD11, ABHD2, ABI3BP, ABLIM1, ABLIM2, ACADSB, ACAN, ACKR1, ACKR5, ACMSD, ACOT11, ACOT12, ACOX2, ACP5, ACSBG2, ACSM5, ACTA2, ACTC1, ACTG2, ACTN1, ACVR1C, ACY3, ADA, ADAM12, ADAM15, ADAM19, ADAM22, ADAM23, ADAMDEC1, ADAMTS1, ADAMTS12, ADAMTS14, ADAMTS15, ADAMTS16, ADAMTS18, ADAMTS2, ADAMTS3, ADAMTS5, ADAMTS6, ADAMTS8, ADAMTSL1, ADAMTSL3, ADAP2, ADGRB2, ADGRD1, ADGRE3, ADGRG1, ADGRG2, ADGRG3, ADGRV1, ADH1B, ADORA3, ADPRHL1, ADRA2A, ADRA2C, ADRB2, AEBP1, AEN, AFF3, AFM, AGR2, AGR3, AGXT, AHNAK2, AHR, AIF1, AIM2, AK5, AKAP19, AKAP5, AKNA, AKNAD1, AKR1C1, ALAS2, ALB, ALDH18A1, ALDH1A3, ALDH1L2, ALDOC, ALOX5, ALOX5AP, ALPK2, ALS2CL, ALX1, AMIGO1, ANGPT2, ANGPTL1, ANGPTL2, ANGPTL4, ANKRD13B, ANKRD2, ANKRD22, ANKRD29, ANKRD30B, ANKRD35, ANKRD40CL, ANKS1B, ANKS4B, ANLN, ANO3, ANO5, ANO9, ANXA3, ANXA6, ANXA9, AOAH, AOC3, AP3B2, APBA1, APBA2, APBB1IP, APCDD1, APELA, APOA2, APOC1, APOD, APOH, AQP5, AQP9, ARF1, ARG1, ARHGAP15, ARHGAP19, ARHGAP22, ARHGAP27, ARHGAP28, ARHGAP30, ARHGAP6, ARHGEF16, ARHGEF26, ARHGEF37, ARK2C, ARL10, ARL4A, ARL4C, ARMH4, ARPC1B, ARRB2, ARRDC2, ARRDC4, ARSF, ARSI, ARSJ, AS3MT, ASB16, ASF1B, ASPDH, ASPHD1, ASPHD2, ASPM, ASPN, ASTN1, ASXL3, ATF3, ATOH7, ATOH8, ATP6V1G2, ATP8B4, ATRN, ATRNL1, AUNIP, AURKB, AXDND1, AXL, B3GALT2, B3GAT1, BAALC, BACE2, BAG2, BAIAP2, BANK1, BASP1, BATF3, BAX, BBLN, BCAM, BCAN, BCAR3, BCAT1, BCL11A, BCL2L15, BCL2L2, BCL6B, BCO2, BDKRB2, BDNF, BEAN1, BFSP1, BHLHE22, BHLHE41, BICC1, BIRC5, BLACAT1, BLM, BLNK, BMAL1, BMAL2, BMF, BMP5, BMP7, BMP8A, BMPER, BNC2, BPHL, BPI, BRIP1, BRWD1, BST1, BTBD16, BTBD19, BTBD3, BTBD8, BTC, BTG2, BTK, BTNL8, BUB1, BUB1B, C10orf67, C12orf56, C12orf75, C15orf61, C19orf18, C19orf33, C1QA, C1QB, C1QC, C1QL1, C1QTNF2, C1QTNF3, C1QTNF9, C1RL, C1S, C1orf115, C1orf162, C1orf21, C1orf226, C1orf53, C1orf54, C2, C22orf15, C22orf31, C2CD4A, C3, C3AR1, C3orf52, C3orf80, C6orf132, C6orf141, C7, C8orf58, C8orf88, C9orf43, CA10, CA2, CABP1, CACNA1C, CACNA2D3, CACNB2, CADM3, CALCR, CALHM4, CALHM5, CALHM6, CALML3, CAMK1D, CAMK2A, CAMK2N2, CAMK4, CAND2, CAPG, CAPN14, CAPN6, CAPS, CAPSL, CARF, CARNS1, CASKIN2, CASP1, CASP8, CASZ1, CATSPER1, CAV1, CAV2, CAVIN3, CBLN4, CBR3, CBX2, CBX7, CCBE1, CCDC138, CCDC148, CCDC28B, CCDC3, CCDC40, CCDC8, CCDC80, CCDC89, CCDC91, CCL11, CCL13, CCL18, CCL19, CCL2, CCL21, CCL26, CCL8, CCN4, CCN5, CCN6, CCNB1, CCNB2, CCNB3, CCND2, CCNE2, CCNF, CCNO, CCNYL1, CCR1, CCR2, CCR5, CD14, CD163, CD163L1, CD180, CD1C, CD1D, CD1E, CD2, CD209, CD248, CD274, CD276, CD28, CD300C, CD300LF, CD300LG, CD33, CD36, CD3D, CD3E, CD4, CD44, CD48, CD5, CD52, CD53, CD5L, CD70, CD72, CD84, CD86, CD93, CDC14A, CDC20, CDC20B, CDC42EP2, CDC45, CDCA3, CDCA5, CDCA7L, CDCA8, CDCP1, CDH10, CDH11, CDH2, CDH3, CDH4, CDH6, CDK1, CDKN2A, CDKN2B, CDKN2C, CDKN3, CDS1, CEACAM1, CEACAM19, CEBPA, CECR2, CELF2, CELSR1, CEMIP, CEMIP2, CENPF, CENPM, CENPV, CENPW, CEP135, CEP55, CERCAM, CERS6, CES4A, CFAP210, CFAP221, CFAP410, CFAP45, CFAP96, CFB, CFD, CFH, CFHR2, CFHR3, CFHR4, CFI, CFTR, CH25H, CHAD, CHEK2, CHI3L1, CHI3L2, CHP2, CHRDL2, CHRM1, CHST15, CHST2, CHST7, CHST9, CIART, CIB2, CIITA, CILP, CIMAP1B, CIP2A, CITED2, CKAP2, CKB, CKLF, CKS2, CLCN4, CLDN1, CLDN20, CLDN3, CLDN4, CLDN7, CLDND2, CLEC10A, CLEC11A, CLEC2D, CLEC4A, CLEC5A, CLEC7A, CLIC6, CLMP, CLU, CMA1, CMTM1, CMTM2, CMTM8, CMYA5, CNBD2, CNN1, CNST, CNTN1, CNTNAP1, CNTNAP2, COBL, COL10A1, COL11A1, COL11A2, COL14A1, COL15A1, COL16A1, COL1A1, COL1A2, COL21A1, COL22A1, COL27A1, COL3A1, COL4A5, COL5A1, COL5A2, COL5A3, COL6A1, COL6A2, COL6A3, COL8A1, COL8A2, COL9A2, COLEC12, COLGALT1, COMP, CORO1A, CORO2A, CORO6, COXFA4L3, CP, CPA3, CPA4, CPE, CPEB4, CPLANE1, CPNE4, CPNE5, CPNE8, CPO, CPT1C, CPVL, CR1, CR1L, CR2, CRABP2, CRACD, CRB2, CREB3L1, CREB5, CRHBP, CRIP1, CRIP3, CRISP3, CRISPLD1, CRISPLD2, CRLF1, CRMP1, CRTAM, CRYBB3, CSAG3, CSDC2, CSF1R, CSF2RA, CSF3R, CSMD1, CSPG4, CSRNP1, CST1, CST2, CST3, CST4, CST5, CST6, CSTA, CTH, CTHRC1, CTNNA2, CTNNBIP1, CTPS1, CTSC, CTSG, CTSH, CTSK, CTSS, CTSV, CX3CL1, CX3CR1, CXCL1, CXCL12, CXCL5, CXCL6, CXCR1, CXCR2, CXCR6, CYBB, CYBRD1, CYGB, CYP17A1, CYP21A2, CYP26B1, CYP27B1, CYP2B6, CYP3A7, CYP4B1, CYRIA, CYSLTR1, CYTH4, CYTL1, DAB1, DACH1, DACH2, DACT1, DACT3, DAGLB, DBF4, DBNDD1, DBP, DCAF12L1, DCAF12L2, DCDC2, DCLK1, DCSTAMP, DCT, DCXR, DDB2, DDIAS, DDIT4L, DDN, DDR2, DDX11, DDX39A, DEF6, DEF8, DEFB124, DENND1A, DENND2A, DENND2D, DEPDC1, DEPP1, DGKA, DGKI, DHCR24, DHDH, DHRS9, DIAPH3, DIO2, DIO3, DIPK1A, DIPK2B, DIRAS2, DISP1, DKK3, DLG2, DLGAP1, DLGAP2, DLGAP5, DLL4, DNAH5, DNAH9, DNAJC5B, DNAJC6, DNAL1, DNM1, DNMT3A, DNMT3B, DNMT3L, DOCK11, DOCK2, DOCK5, DOK2, DOK3, DOK5, DOK7, DPP6, DRAM1, DRC1, DRP2, DSCC1, DSP, DTL, DTX1, DUSP1, DUSP2, DUSP5, DYNLT5, DYRK2, DZIP1, E2F1, E2F2, E2F8, EAF2, EBI3, ECM1, ECRG4, ECT2, EDA, EDN1, EDNRA, EDNRB, EEF2K, EEIG2, EFHC2, EFNA5, EFNB3, EFR3B, EGF, EGFLAM, EGLN3, EGR1, EHD3, EIF4EBP1, ELF3, ELFN2, ELN, ELOVL2, EMILIN2, EML1, EML5, EML6, EMP1, EMP3, ENAH, ENO1, ENO2, ENPEP, ENPP1, ENTPD1, ENTREP2, EPB41L5, EPHA1, EPHB1, EPHB2, EPHX2, ERFE, ERRFI1, ERVFRD-1, ERVMER34-1, ESCO2, ESM1, ESRP1, ETNK2, ETNPPL, ETV1, ETV4, ETV5, EVA1A, EVI2A, EXO1, EXOC3L2, EXPH5, EXT1, EXT2, EYA2, EZH2, F13A1, F2RL1, F2RL2, F3, F8, FABP5, FADS2, FADS3, FAIM2, FAM110B, FAM111B, FAM131B, FAM13C, FAM161A, FAM167A, FAM171A1, FAM174B, FAM185A, FAM20A, FAM20B, FAM43A, FAM43B, FAM78A, FAM81A, FANCD2, FANCI, FAP, FAR2, FARP2, FAS, FAT3, FAXC, FAXDC2, FBLIM1, FBLN1, FBLN2, FBLN5, FBLN7, FBN1, FBP1, FBXL16, FBXL7, FBXO15, FBXO21, FCER1A, FCER1G, FCGBP, FCGR1A, FCGR2A, FCGR2B, FCGR2C, FCGR3B, FCMR, FCRL1, FCRL5, FECH, FEN1, FES, FGD2, FGF13, FGF14, FGF7, FGF9, FGFR4, FHL2, FHL3, FHOD3, FIBIN, FILIP1, FILIP1L, FJX1, FKBP10, FKBP11, FLRT3, FLT1, FLT3, FLT4, FLVCR2, FMN2, FMNL3, FMO3, FMOD, FN1, FNDC1, FNDC10, FOLR2, FOS, FOSB, FOSL1, FOXA3, FOXD2, FOXE1, FOXE3, FOXF1, FOXM1, FOXO4, FOXS1, FPR1, FPR2, FPR3, FRMD1, FRMD3, FRMD5, FRMD6, FRS3, FRY, FST, FSTL3, FXR2, FXYD1, FXYD3, FXYD5, FYB1, FZD10, FZD2, FZD5, FZD8, G0S2, G6PC1, GABRP, GAD1, GADD45B, GADD45G, GADL1, GAL3ST4, GALNT1, GALNT12, GALNT14, GALNT16, GALNT18, GALNT3, GALNT5, GALNT6, GALNT7, GAP43, GAREM2, GAS2, GAS2L3, GAS6, GAS7, GATA5, GBGT1, GBP3, GBP4, GCM1, GCNT3, GDF9, GFI1, GFRA1, GGACT, GGT5, GGTA1, GHR, GHRL, GINS1, GINS2, GJA3, GJB2, GJC1, GLDN, GLI1, GLI2, GLIPR1, GLIPR2, GLIS3, GLOD5, GLRB, GLT1D1, GLT8D2, GM2A, GMDS, GMIP, GNA15, GNAL, GNG4, GP5, GPCPD1, GPD1L, GPHN, GPR143, GPR162, GPR171, GPR173, GPR176, GPR18, GPR183, GPR34, GPR37, GPR39, GPR65, GPR68, GPR82, GPR84, GPRC5A, GPRIN3, GPSM1, GPX1, GPX2, GRAMD1B, GRB14, GREM1, GRIK2, GRIN2A, GRIN3A, GRK3, GRM8, GSDME, GSTA3, GTF2IRD1, GTSF1, GUCY1A1, GXYLT1, GXYLT2, GYG2, GYPA, GZMK, H1-2, H2AC18, H2BC21, H2BC5, H2BC9, HAAO, HABP2, HACD1, HAL, HAMP, HAO1, HAPLN3, HAS2, HAVCR1, HAVCR2, HBB, HCAR3, HCLS1, HCST, HDAC9, HDC, HECW2, HELLS, HENMT1, HES1, HEY2, HEYL, HGF, HHIP, HIC1, HIGD1B, HIVEP2, HJURP, HK2, HKDC1, HLA-DQB1, HMCES, HMCN1, HMGA1, HMGA2, HMGB3, HMGCS2, HMMR, HNF1B, HOMER3, HOPX, HOXA11, HOXC11, HOXC9, HOXD1, HOXD10, HOXD11, HP, HPGD, HPGDS, HPS5, HPSE, HRH1, HS3ST1, HS3ST2, HS3ST3A1, HSD17B14, HSD17B6, HSD3B7, HSPA1L, HSPA6, HSPB6, HSPB7, HSPG2, HTR2B, HTRA3, HTRA4, HUNK, HYCC2, ICA1L, ICOS, ICOSLG, ID1, IDNK, IER3, IER5L, IFNLR1, IGF1, IGF2BP3, IGFBP1, IGFBP3, IGFBP6, IGFL2, IGFLR1, IGSF21, IGSF3, IGSF6, IGSF8, IGSF9, IGSF9B, IKBIP, IKBKE, IKZF1, IKZF2, IL10RA, IL12RB1, IL16, IL17B, IL17RD, IL18, IL32, IL33, IL33R, IL4I1, IL7, IL7R, ILDR1, ILDR2, IMPDH2, INF2, INHBA, INHBE, INPP5D, INSC, INSL4, INSYN1, IP6K3, IPO4, IQGAP2, IQGAP3, IRAK1, IRAK2, IRF8, IRX2, IRX3, ISG20, ISLR, ISLR2, ISM1, ISYNA1, ITFG2, ITGA10, ITGA11, ITGA2, ITGA4, ITGA7, ITGA8, ITGA9, ITGAM, ITGAX, ITGB2, ITGB4, ITGB6, ITGBL1, ITIH3, ITIH5, ITPR3, ITPRIP, JAG2, JAK2, JAK3, JHY, JPH1, JPT1, JUN, JUNB, KANK1, KAT2B, KAZALD1, KBTBD11, KCND1, KCND3, KCNE4, KCNE5, KCNIP4, KCNJ6, KCNJ8, KCNK1, KCNK3, KCNMA1, KCNMB1, KCNMB3, KCNN3, KCNN4, KCNQ3, KCNQ5, KCNT2, KCTD1, KCTD4, KDR, KIAA0319, KIAA1755, KIF11, KIF14, KIF18A, KIF18B, KIF20A, KIF21B, KIF26A, KIF2C, KIF4A, KIF5A, KIF5C, KIFC1, KIRREL1, KIRREL2, KITLG, KLF15, KLF2, KLF5, KLF9, KLHDC7B, KLHDC9, KLHL13, KLHL15, KLHL26, KLHL29, KLHL3, KLHL4, KLHL6, KLK1, KNTC1, KREMEN1, KRT18, KRT19, KRT222, KRT23, KRT4, KRT7, KRT8, KRT80, KRTCAP3, KYAT1, L1CAM, L3MBTL3, LAIR1, LAMA1, LAMA2, LAMA4, LAMB1, LAMC2, LAMC3, LAMP5, LAPTM5, LASP1NB, LAT2, LAYN, LCK, LCN2, LCNL1, LDHC, LDLRAD3, LDLRAD4, LEF1, LEKR1, LEMD1, LEPR, LFNG, LGALS3, LGALS9, LGSN, LHFPL2, LHX6, LIF, LILRA4, LILRB1, LILRB4, LILRB5, LIMK1, LIMS2, LIN52, LIN54, LIN7B, LINGO1, LINGO2, LIPC, LIPG, LIPH, LIX1, LMCD1, LMNB1, LMOD1, LNX2, LONRF3, LOX, LOXL1, LOXL2, LOXL4, LPAR1, LPAR4, LPAR5, LPCAT2, LPXN, LRATD1, LRP1, LRRC2, LRRC27, LRRC39, LRRC4, LRRC4C, LRRC66, LRRC75A, LRRC8E, LRRCC1, LRRK1, LRRN3, LRRN4, LRRTM1, LRRTM2, LSAMP, LST1, LTB, LTBP1, LTBP2, LTF, LTK, LUC7L, LUM, LURAP1L, LXN, LY86, LY9, LY96, LYPD1, LYPD6B, LYVE1, LYZ, LZTS1, MACC1, MACIR, MACROD1, MAD2L1, MAFF, MAGEL2, MAGI2, MAGI3, MAL, MALL, MAMDC2, MAN1C1, MAN2B1, MANEA, MAOA, MAP1LC3C, MAP3K7CL, MAP3K8, MAP4K1, MAPK13, MAPT, MARCHF1, MARCKS, MARVELD1, MATCAP2, MBNL3, MCAM, MCC, MCM10, MCM2, MCM6, MCPH1, MCTP1, MDFI, MDK, MEDAG, MEGF11, MEI1, MELK, MELTF, MEOX1, MEST, MET, METTL21A, MFAP2, MFAP4, MFGE8, MFSD2A, MGAT3, MIB1, MIB2, MICAL1, MICAL2, MICALL2, MICB, MID1, MID2, MILR1, MITF, MKI67, MLLT11, MLPH, MLXIPL, MME, MMP1, MMP11, MMP14, MMP2, MMP28, MMP7, MND1, MORC1, MOXD1, MPEG1, MPP3, MRAP2, MRC1, MRGPRF, MRLN, MRO, MS4A1, MS4A14, MS4A2, MS4A4A, MS4A6A, MS4A7, MSC, MSR1, MT3, MTCL1, MTCP1, MTFR2, MTHFR, MTSS2, MUC1, MUC3B, MXRA5, MYB, MYBL1, MYBPC2, MYBPH, MYC, MYCL, MYH11, MYH3, MYL3, MYL4, MYL6B, MYO1E, MYO3A, MYO5B, MYOF, MYOM1, MYOZ1, MYOZ3, MYRF, MYRIP, MYT1, N4BP3, NABP1, NAIP, NALF1, NANOS1, NAPB, NAV3, NBL1, NBPF10, NCAM1, NCAPH, NCAPH2, NCF4, NCKAP1L, NCKAP5, NDC80, NDNF, NDP, NDST1, NDUFAF4, NEBL, NECAB1, NECAB2, NEDD4L, NEFL, NEFM, NEGR1, NEIL3, NEK2, NEK6, NEO1, NETO1, NETO2, NEU4, NEURL1B, NEURL3, NEXN, NFAM1, NFATC2, NFATC4, NFE2, NFE2L3, NFIX, NFKBID, NFKBIE, NFKBIZ, NGF, NHS, NHSL2, NHSL3, NIBAN1, NIBAN2, NIBAN3, NICOL1, NID1, NID2, NINJ2, NIPSNAP3B, NKAIN4, NKAPL, NKD1, NLGN3, NLGN4X, NLRP2, NLRP3, NMB, NME1, NME8, NMNAT2, NMU, NNMT, NOD2, NOG, NOP2, NOS1, NOTCH3, NPAS2, NPAS3, NPFFR2, NPHS1, NPM3, NPTX1, NPY5R, NR0B2, NR1H4, NR1I3, NR2F1, NR3C2, NR4A1, NR4A2, NRCAM, NRGN, NRP2, NRXN1, NT5DC2, NT5DC3, NT5E, NTM, NTNG1, NTRK3, NUAK1, NUDT10, NUDT7, NUF2, NUSAP1, NXPH2, OAF, OAS1, OCLN, ODAD2, ODC1, OLAH, OLFML2A, OLFML2B, OLFML3, OLR1, OPCML, OR2A4, ORM1, ORMDL3, OSBPL3, OSCAR, OSM, OSR2, OTULINL, OXT, OXTR, P2RX5, P2RY12, P2RY14, P2RY2, P2RY6, P3H3, P4HA3, PABPC1L, PABPC4L, PACSIN3, PADI4, PAFAH1B3, PAG1, PAIP2B, PAK1, PAK3, PALD1, PALS1, PANK1, PAPLN, PAPPA2, PAQR4, PARD3B, PARD6G, PARPBP, PARVA, PARVG, PAX6, PAX8, PBK, PC, PCARE, PCDH10, PCDH18, PCDH20, PCED1B, PCK2, PCLAF, PCOLCE, PCOLCE2, PCP4L1, PDE1A, PDE4DIP, PDE5A, PDGFRA, PDK2, PDK4, PDLIM1, PDLIM2, PDLIM3, PDLIM4, PDPN, PEBP4, PER1, PEX12, PF4V1, PFKP, PGAM2, PGAP6, PGR, PHACTR3, PHETA1, PHF21B, PHKA1, PHLDA2, PHLDA3, PHYHIP, PI15, PI16, PID1, PIEZO1, PIEZO2, PIGW, PIK3AP1, PIK3CG, PIK3R5, PIK3R6, PILRA, PIMREG, PKIB, PLA2G4A, PLA2G7, PLAAT5, PLAC9, PLAU, PLCB1, PLCB4, PLCE1, PLCXD2, PLCXD3, PLD4, PLIN3, PLK2, PLN, PLPP2, PLPPR4, PLVAP, PLXDC1, PLXDC2, PLXNA4, PLXNB3, PMAIP1, PMCH, PMP22, PNMA2, PNMT, PNPLA1, PNPLA7, POC1A, POF1B, POGLUT2, POLA2, POLD3, POLE2, POLR1G, POSTN, PPFIA4, PPL, PPM1F, PPM1J, PPP1R13L, PPP1R14A, PPP1R14B, PPP1R14C, PPP1R15A, PPP1R16A, PPP1R18, PPP1R1B, PPP1R3C, PPP1R3F, PPP2R2B, PRAG1, PRC1, PRDM1, PRDM5, PRELP, PRKAR2B, PRKG1, PRMT6, PRND, PROCR, PRODH, PROK1, PROK2, PROM1, PROSER2, PRPH, PRR36, PRR5L, PRRT3, PRRX1, PRSS16, PRSS23, PRSS35, PRSS50, PRSS53, PRTFDC1, PRX, PSD, PSD2, PSEN2, PSORS1C1, PSTPIP2, PTAFR, PTCHD4, PTGER2, PTGES, PTGFRN, PTGIR, PTGS1, PTGS2, PTH1R, PTN, PTPN14, PTPN21, PTPN22, PTPN5, PTPRE, PTTG1, PTX3, PURG, PVALB, PXDN, PYCARD, PYCR1, QPCT, RAB15, RAB27B, RAB32, RAB38, RAB3B, RAB42, RAB7B, RAB9B, RABGEF1, RAC2, RAD51, RAD51AP1, RAD51B, RAET1E, RAG1, RAP1GAP2, RAPGEF4, RARRES1, RASAL1, RASAL3, RASD1, RASD2, RASGRF2, RASGRP1, RASGRP3, RASSF2, RASSF8, RASSF9, RBM24, RBP1, RBP7, RCC1, RCN3, RDH12, RDH5, REC8, RECK, REG1A, REG3G, RELN, REM1, RET, RFC1, RFX2, RGCC, RGL3, RGMA, RGN, RGS1, RGS13, RGS17, RGS19, RGS2, RGS4, RGS5, RGS7, RGS7BP, RGS9, RHBDF1, RHBDF2, RHEX, RHOF, RHOJ, RHOXF1, RIC3, RIDA, RIMS3, RIN1, RIPK2, RIPK3, RIPOR1, RIPOR2, RIPOR3, RIPPLY3, RNASE2, RNASE6, RNASE7, RND1, RND3, RNF112, RNF150, RNF152, RNF175, RNF182, RNF208, RNF212B, RNF220, ROBO2, ROBO3, ROPN1L, ROR1, ROR2, RORC, RPH3A, RPL36A, RPP25, RPS6KA1, RPS6KA6, RPS6KL1, RRAD, RRM2, RSPH1, RSPH9, RTKN2, RTN1, RTTN, RUBCNL, RUNX2, RUSC2, RYR1, RYR3, S100A12, S100A14, S100A2, S100A3, S100A8, S100A9, S100B, S100P, S1PR2, SACS, SAMHD1, SAMSN1, SASH3, SCAPER, SCARA3, SCARB1, SCARF2, SCD, SCEL, SCG5, SCIN, SCML4, SCN1B, SCN2A, SCN2B, SCN3A, SCN4B, SCN7A, SCO2, SCRG1, SCUBE3, SDK1, SDR42E1, SDS, SEC14L2, SEL1L3, SELL, SEMA3B, SEMA3E, SEMA5A, SEMA5B, SEMA6D, SEPTIN11, SEPTIN6, SERINC5, SERPINA3, SERPIND1, SERPINE1, SERPINE2, SERPINF1, SERPINI2, SERTAD4, SETBP1, SFMBT2, SFRP1, SFRP2, SFRP4, SFXN2, SGCD, SGIP1, SGMS2, SGPP2, SH3BGRL2, SH3BGRL3, SH3BP2, SH3PXD2B, SH3RF1, SHANK2, SHBG, SHCBP1, SHISA2, SHISA9, SHROOM3, SIAH3, SIDT1, SIGLEC1, SIGLEC15, SIGLEC16, SIGLEC7, SIGLEC9, SIK3, SIRPA, SIRPG, SIT1, SIX4, SKA1, SKA3, SLAMF1, SLAMF7, SLC12A2, SLC12A8, SLC16A1, SLC16A10, SLC16A14, SLC16A5, SLC17A4, SLC17A7, SLC1A3, SLC22A2, SLC22A3, SLC23A1, SLC23A3, SLC24A4, SLC25A18, SLC25A20, SLC25A33, SLC25A34, SLC25A42, SLC25A48, SLC26A4, SLC26A9, SLC29A3, SLC2A1, SLC2A12, SLC2A13, SLC2A3, SLC2A6, SLC30A8, SLC34A2, SLC34A3, SLC35E4, SLC35F1, SLC35F2, SLC36A4, SLC37A2, SLC38A1, SLC38A4, SLC43A3, SLC44A3, SLC45A1, SLC45A3, SLC4A3, SLC4A7, SLC51A, SLC6A16, SLC6A18, SLC6A2, SLC6A20, SLC6A4, SLC6A6, SLC7A10, SLC7A11, SLC7A13, SLC7A2, SLC7A8, SLCO1A2, SLCO2B1, SLCO4A1, SLFN11, SLFN13, SLIT3, SLITRK2, SLITRK4, SLITRK5, SMAD6, SMAGP, SMCO3, SMIM1, SMLR1, SMOC1, SMOC2, SMPDL3B, SNCAIP, SNED1, SNTA1, SNX20, SNX8, SOCS3, SOD3, SORD, SOX11, SOX17, SOX4, SOX8, SOX9, SP6, SPAAR, SPARCL1, SPATA13, SPATA18, SPATA24, SPATS2, SPC24, SPC25, SPECC1, SPHK1, SPIB, SPINK1, SPINK13, SPINT1, SPMIP5, SPOCD1, SPON1, SPP1, SPRY4, SPTB, SPTLC3, SRFBP1, SRGAP2C, SRM, SRPX, SRPX2, SSPN, SSTR1, SSUH2, ST14, ST3GAL5, ST3GAL6, ST6GAL2, STAB1, STAC, STAMBPL1, STARD8, STAT4, STEAP4, STK17A, STK33, STMN2, STMN3, STON1, STON2, STS, STX11, SULT1A2, SULT1C4, SUN2, SUN3, SUSD4, SUSD5, SVEP1, SYCE2, SYK, SYNC, SYNE2, SYNGR1, SYT11, SYT12, SYT2, SYT9, SYTL2, SYTL4, TACC2, TACR1, TACR3, TACSTD2, TAF1D, TAF3, TAF7L, TAGLN, TASL, TBC1D16, TBC1D32, TCF19, TCF21, TCF7L1, TCL1A, TCN2, TDO2, TDRD5, TEAD1, TEF, TENM2, TENM4, TENT5A, TES, TESC, TET2, TEX11, TEX22, TF, TFAP2C, TGFB1, TGFB2, TGFB3, TGFBI, TGFBR3, TGIF1, THAP9, THBD, THBS2, THBS3, THEMIS2, THNSL2, THSD4, THSD7A, THY1, TIAM1, TIFA, TIGAR, TIGIT, TIMP1, TIPE2, TKT, TLCD1, TLCD3A, TLE1, TLE2, TLL2, TLR1, TLR2, TLR5, TLR7, TM4SF4, TM4SF5, TM6SF1, TMC8, TMCC3, TMEM100, TMEM119, TMEM121B, TMEM132A, TMEM132D, TMEM143, TMEM144, TMEM150C, TMEM158, TMEM169, TMEM170B, TMEM178A, TMEM178B, TMEM200A, TMEM200C, TMEM207, TMEM225B, TMEM229B, TMEM255A, TMEM266, TMEM273, TMEM35A, TMEM38B, TMEM40, TMEM54, TMEM92, TMEM97, TMOD2, TMPRSS4, TMTC2, TNC, TNF, TNFAIP6, TNFAIP8, TNFRSF10A, TNFRSF10B, TNFRSF10D, TNFRSF11A, TNFRSF11B, TNFRSF12A, TNFRSF1B, TNFRSF8, TNFRSF9, TNFSF11, TNFSF13, TNFSF13B, TNFSF15, TNFSF8, TNFSF9, TNNC1, TNNC2, TNNI1, TNNI3K, TNNT2, TNS2, TOM1L2, TOP2A, TOP6BL, TOR4A, TP53, TP53I3, TPD52L1, TPPP2, TPPP3, TPSAB1, TPSB2, TPX2, TRAF1, TRAF3IP3, TRAPPC3L, TRAT1, TREM1, TREM2, TRERF1, TRIB3, TRIL, TRIM10, TRIM16, TRIM25, TRIM45, TRIM50, TRIM54, TRIM59, TRIM7, TRIM73, TRIP13, TRNP1, TRO, TRPM6, TSC22D3, TSGA10, TSHB, TSHZ1, TSHZ2, TSLP, TSPAN1, TSPAN11, TSPAN13, TSPAN16, TSPAN18, TSPAN2, TSPEAR, TSPO, TTC29, TTC32, TTC36, TTC39A, TTC39C, TTC9, TTK, TTR, TTYH2, TTYH3, TUB, TUBB1, TUBB2B, TUBB6, TWIST2, TXNRD2, TYMS, TYRO3, TYROBP, UACA, UBASH3B, UBE2C, UBE2T, UCP2, UHRF1, ULK4, UNC5B, UNC5C, UNC5CL, UPB1, UPK1A, UPP1, USP13, USP2, USP46, UTS2, VASH1, VASH2, VASN, VAV1, VCAN, VEGFC, VENTX, VGLL3, VIPR1, VMP1, VNN2, VPS13D, VPS37A, VSIG4, VTCN1, VTI1A, VWA3A, VWF, WBP2NL, WDFY4, WDR4, WDR49, WFDC2, WIPF3, WLS, WNT2B, WNT3, WNT4, WNT5A, WNT5B, WWOX, XCL1, XIRP2, XK, XKR6, XYLT1, ZBTB7C, ZC3H12B, ZCCHC18, ZDHHC6, ZFHX2, ZFHX4, ZFP36, ZFP42, ZGPAT, ZMYND12, ZMYND15, ZNF124, ZNF154, ZNF16, ZNF208, ZNF214, ZNF229, ZNF233, ZNF250, ZNF365, ZNF385C, ZNF442, ZNF471, ZNF516, ZNF521, ZNF557, ZNF582, ZNF609, ZNF610, ZNF804A, ZNF837, ZNF880, ZNF91, ZNRF3, ZSCAN16, ZSWIM5, ZWINT, ZYG11A

Column: 1634730.f1.xlsx-early_1fc_0_585_symbol-Gene_Symbol
Caption: S1. DEGs between early stage DN samples and the normal controls.S2. DEGs between late stage DN samples and the normal controls.S3. DEGs between early and late stage DN samples
Genes (93): ADGRE3, ADGRG1, ADGRG3, AQP9, ATF3, BCAT1, BFSP1, BST1, BTG2, C1QA, C1QB, C1QC, C1QTNF3, C5AR1, CD84, CIITA, CLEC4E, CMTM2, COL15A1, COL1A1, COL1A2, COL6A3, CSF3R, CXCR1, CXCR2, CYP21A2, DCAF12L2, DIO3, DSCC1, DUSP1, EDA, EGR1, EZH2, FAM78A, FN1, FOLR2, FOS, FOSB, FPR1, FPR2, GGTA1, GLT1D1, GP5, GPR34, H2AC18, HAL, HTRA3, IL1B, JUN, JUNB, LUM, MAN2B1, MAP3K8, MGAT3, MMP1, MS4A6A, NCAM1, NEURL3, NFKBIZ, NOG, NOP2, NOVA2, NR4A1, ORM1, OSM, PCDH18, PCDHB12, PDK4, PI3, PLAUR, PPM1F, PTGS2, RGS1, RGS2, RIMS3, S100A8, S100A9, SCO2, SELL, SERPINF1, SH3BP2, SIGLEC1, SOX17, TEX11, TGFBI, TNFRSF10D, TOR4A, TREM1, TRIM25, UNC5B, VASH1, VNN2, ZFP36
